Paper: PMC9747972 (part 1 of 2)
Source: Rummagene, which extracts columns of genes from supplementary tables. Genes are given as human symbols even where the study used another organism, and not in the table's order.

Column: 41598_2022_24879_MOESM1_ESM.xlsx-Table_S1-Unnamed_1
Caption: A flowchart of the current study design is provided in Supplementary Fig. **S1**  Supplementary Tables
Genes (19): A1BG AADAT AAK1 CTHRC1 ABL1 ADAM17 APOH ACTN2 CALM1 ABCA1 BAK1 ADAR ATG12 AAAS ABCB6 ABCB7 ADD1 AK2 FUCA1

Column: 41598_2022_24879_MOESM1_ESM.xlsx-Table_S1-Unnamed_2
Caption: A flowchart of the current study design is provided in Supplementary Fig. **S1**  Supplementary Tables
Genes (19): GADD45A ADA ACKR3 ADAM10 CXCL1 A2M ACAA1 ATG3 ANP32E ADORA2B AXIN1 APOL6 ABI1 APP CDK5R1 AMD1 AIFM3 BAX CALM2

Column: 41598_2022_24879_MOESM1_ESM.xlsx-Table_S1-Unnamed_3
Caption: A flowchart of the current study design is provided in Supplementary Fig. **S1**  Supplementary Tables
Genes (19): ACVR1B AGL AREG AXIN2 CEBPB ANKH CASP1 ADAM17 ARID4A ARID5B CCND2 ASF1A GLS2 ABCA7 ATG4A ACAA2 CALM3 ADCY6 CXCL12

Column: 41598_2022_24879_MOESM1_ESM.xlsx-Table_S1-Unnamed_4
Caption: A flowchart of the current study design is provided in Supplementary Fig. **S1**  Supplementary Tables
Genes (20): ACADM CFB CASP3 ATF3 ASF1B GM2A CDKN1A ARL4A ATG4B ATF5 COL3A1 CXCL6 ADRM1 ABCC2 ACVR2A ANXA1 CCND2 ACADL AGRN AGXT

Column: 41598_2022_24879_MOESM1_ESM.xlsx-Table_S1-Unnamed_5
Caption: A flowchart of the current study design is provided in Supplementary Fig. **S1**  Supplementary Tables
Genes (20): ACADM AGO4 GPX2 ATAD2 ACADSB AK3 ATG4C DOCK4 CASP4 GNAQ APP COL5A2 ATP2B1 CSNK1E ABHD10 AKT1 ADGRE1 ATRX AUTS2 CXCL8

Column: 41598_2022_24879_MOESM1_ESM.xlsx-Table_S1-Unnamed_6
Caption: A flowchart of the current study design is provided in Supplementary Fig. **S1**  Supplementary Tables
Genes (19): ACADS AURKA MARCKS H1-2 AK4 B2M AK1 ADM DOCK9 ACAP3 ATG4D CXCL6 CTNNB1 ACADVL DAB2 ANGPT4 B4GALT1 MMP2 CASP5

Column: 41598_2022_24879_MOESM1_ESM.xlsx-Table_S1-Unnamed_7
Caption: A flowchart of the current study design is provided in Supplementary Fig. **S1**  Supplementary Tables
Genes (19): B4GALT5 H2AJ NEDD9 ACADVL AKR1A1 CUL1 CHMP2A ATG5 ACD BANK1 ACAT1 ADORA2B DCN FGFR1 AK3 ANXA4 DPP4 NFATC1 AURKB

Column: 41598_2022_24879_MOESM1_ESM.xlsx-Table_S1-Unnamed_8
Caption: A flowchart of the current study design is provided in Supplementary Fig. **S1**  Supplementary Tables
Genes (18): ACO2 ATG7 BCL2A1 DUSP5 NEFH APH1A CHMP2B ACAT2 ALDH7A1 NFATC2 BARD1 BATF2 ALYREF ADRM1 FSTL1 DKK1 ACYP1 TM4SF1

Column: 41598_2022_24879_MOESM1_ESM.xlsx-Table_S1-Unnamed_9
Caption: A flowchart of the current study design is provided in Supplementary Fig. **S1**  Supplementary Tables
Genes (19): ADAMTS1 ACO2 BECN1 ITGAV AHR BIRC5 AFG3L2 DKK4 DUSP6 NFATC3 ALDH9A1 CHMP3 BCL3 TM7SF3 APH1B PAK1 APRT DPYSL3 BPGM

Column: 41598_2022_24879_MOESM1_ESM.xlsx-Table_S1-Unnamed_10
Caption: A flowchart of the current study design is provided in Supplementary Fig. **S1**  Supplementary Tables
Genes (20): ACOT2 PDCD4 AIFM1 BIRC5 DYRK2 BCL6 NFATC4 APLNR DST BST2 BECN2 ERCC4 TNFSF9 CHMP4A JAG1 ALDOA DLL1 ADCY6 APP BRCA1

Column: 41598_2022_24879_MOESM1_ESM.xlsx-Table_S1-Unnamed_11
Caption: A flowchart of the current study design is provided in Supplementary Fig. **S1**  Supplementary Tables
Genes (19): ADGRE5 BRCA2 ECM1 ACOT8 ARRB1 ERCC5 EHD1 PLCG1 BTG1 BHLHE40 JAG2 DVL2 AQP9 TNNI1 PDGFRB GABARAP CHMP4B ALAS1 ALDOB

Column: 41598_2022_24879_MOESM1_ESM.xlsx-Table_S1-Unnamed_12
Caption: A flowchart of the current study design is provided in Supplementary Fig. **S1**  Supplementary Tables
Genes (20): ERAP2 BUB1 BRMS1L PPP3CA ATP2A2 ARRDC1 PEA15 ACOX1 ALDH6A1 BIRC2 KCNJ8 CHMP4C C1R ERCC8 GABARAPL1 ECM2 FRAT1 TOB1 ADGRG6 ALG1

Column: 41598_2022_24879_MOESM1_ESM.xlsx-Table_S1-Unnamed_13
Caption: A flowchart of the current study design is provided in Supplementary Fig. **S1**  Supplementary Tables
Genes (20): ASCL1 ATP2B1 GABARAPL2 C1S ACSL1 ADH4 TP53 PPP3CB CHMP6 BUB3 F10 BUB1B EDIL3 LPL ANG PLAT FEN1 ATP1B1 BIRC3 FZD1

Column: 41598_2022_24879_MOESM1_ESM.xlsx-Table_S1-Unnamed_14
Caption: A flowchart of the current study design is provided in Supplementary Fig. **S1**  Supplementary Tables
Genes (20): ATOH1 ANGPTL4 AFAP1 ATP5F1A TP63 PPP3CC CASP1 LRPAP1 CBX5 CHMP7 BMP2 ATP2C1 F2 PLCB2 CASP8AP2 EFEMP2 GMPR2 ACSL4 IFNA1 FZD8

Column: 41598_2022_24879_MOESM1_ESM.xlsx-Table_S1-Unnamed_15
Caption: A flowchart of the current study design is provided in Supplementary Fig. **S1**  Supplementary Tables
Genes (20): PRKCA LUM GPX4 PLPPR4 GNAI1 TPD52L1 CASP3 ATP5F1B F3 ANKZF1 BTG1 CYCS CBX1 BCL6 IFNA10 AXL ACSL5 CCNB2 ELN AFDN

Column: 41598_2022_24879_MOESM1_ESM.xlsx-Table_S1-Unnamed_16
Caption: A flowchart of the current study design is provided in Supplementary Fig. **S1**  Supplementary Tables
Genes (20): PMAIP1 F5 ARPP19 CCNA2 ACSM3 IFNA13 ATP5F1C CCNE1 CASP4 BTG2 MSX1 EMP3 GSDME TPRKB PRKCB ELANE HDAC11 AGFG1 BDKRB1 BEND6

Column: 41598_2022_24879_MOESM1_ESM.xlsx-Table_S1-Unnamed_17
Caption: A flowchart of the current study design is provided in Supplementary Fig. **S1**  Supplementary Tables
Genes (20): CCNB2 ARTN F7 BEST1 SP1 AGPAT3 GSDMD IFNA14 ENO2 GTF2A2 CASP7 PPP2R5B TRAF4 HDAC2 CCP110 ATP5F1D BTG3 NRP1 ACSS1 BLOC1S2

Column: 41598_2022_24879_MOESM1_ESM.xlsx-Table_S1-Unnamed_18
Caption: A flowchart of the current study design is provided in Supplementary Fig. **S1**  Supplementary Tables
Genes (20): BMP2 BST2 F8 TRAFD1 PPP3R1 CCND1 GSDME ATP5F1E HDAC5 CASP8 SP3 FAP CDC20 GTF2B AURKA CCL2 ADH1C IFNA16 OLR1 AHI1

Column: 41598_2022_24879_MOESM1_ESM.xlsx-Table_S1-Unnamed_19
Caption: A flowchart of the current study design is provided in Supplementary Fig. **S1**  Supplementary Tables
Genes (19): IFNA17 AKAP13 ADH7 BTG2 GTF2F1 FCER1G CCL20 FAS B3GALT6 TRIAP1 PDGFA ATP5MC1 CDC25A CCL2 PPT1 BMP2K GZMB CCNF HEY1

Column: 41598_2022_24879_MOESM1_ESM.xlsx-Table_S1-Unnamed_20
Caption: A flowchart of the current study design is provided in Supplementary Fig. **S1**  Supplementary Tables
Genes (19): C3AR1 GTF2H1 TRIB3 HEY2 HMGB1 PF4 CCL5 FBLN1 B3GAT1 FCN1 CCL4 BMP7 CCNT1 PRF1 CDC25B ADIPOR2 ATP5MC2 IFNA2 AKIRIN2

Column: 41598_2022_24879_MOESM1_ESM.xlsx-Table_S1-Unnamed_21
Caption: A flowchart of the current study design is provided in Supplementary Fig. **S1**  Supplementary Tables
Genes (19): FBLN2 GTF2H3 TSC22D1 FDX1 JAG1 IFNA21 ATP5MC3 CCL7 CBFA2T2 IL18 C5AR1 CDCA3 PGLYRP1 ADSL CCL5 B3GAT3 AMD1 CDC20 PSEN1

Column: 41598_2022_24879_MOESM1_ESM.xlsx-Table_S1-Unnamed_22
Caption: A flowchart of the current study design is provided in Supplementary Fig. **S1**  Supplementary Tables
Genes (19): IL1A POSTN B3GNT3 ANKRD10 ATP5ME CCN3 CD274 PSEN2 ALAD CCN1 CDCA8 CALCRL GTF2H5 FBLN5 TSPYL2 FN1 JAG2 CDC25A IFNA4

Column: 41598_2022_24879_MOESM1_ESM.xlsx-Table_S1-Unnamed_23
Caption: A flowchart of the current study design is provided in Supplementary Fig. **S1**  Supplementary Tables
Genes (19): KAT2A ATP5MF CD38 IFNA5 ANLN PTK2 CCL17 FBN1 CDC25B ALDH1A1 IL1B PRG2 CDK1 TXNIP CCND1 GTF3C5 FYN CCNC B4GALT1

Column: 41598_2022_24879_MOESM1_ESM.xlsx-Table_S1-Unnamed_24
Caption: A flowchart of the current study design is provided in Supplementary Fig. **S1**  Supplementary Tables
Genes (19): CDC27 B4GALT2 IFNA6 LEF1 ALDH3A1 UPP1 GUK1 RARA IRF1 PTK2 CCNL1 ANP32B ATP5MG CCL2 GATA3 CDK4 FBN2 CD40 CD46

Column: 41598_2022_24879_MOESM1_ESM.xlsx-Table_S1-Unnamed_25
Caption: A flowchart of the current study design is provided in Supplementary Fig. **S1**  Supplementary Tables
Genes (19): CDKN1A CCRL2 ALDH3A2 FERMT2 CDH6 MAML1 CCL20 VAMP8 S100A4 CDC45 IFNA7 RELA CD69 IRF2 ANP32E ATP5PB GCA B4GALT4 HCLS1

Column: 41598_2022_24879_MOESM1_ESM.xlsx-Table_S1-Unnamed_26
Caption: A flowchart of the current study design is provided in Supplementary Fig. **S1**  Supplementary Tables
Genes (19): ANTXR1 ALDH9A1 SERPINA5 MYC B4GALT7 TP53 CDKN1B HPRT1 FGF2 CD44 CDC6 VDR CDK3 ATP5PD IFNA8 RETSAT CCL22 CD74 GMFB

Column: 41598_2022_24879_MOESM1_ESM.xlsx-Table_S1-Unnamed_27
Caption: A flowchart of the current study design is provided in Supplementary Fig. **S1**  Supplementary Tables
Genes (19): GNAI2 TP63 CDC7 CD86 CDK6 IMPDH2 SLCO2A1 FLNA BIK CDKN2A RHOB VWA5A AOC2 CCL24 CD69 ALDOA ATP5PF IFNG NCOR2

Column: 41598_2022_24879_MOESM1_ESM.xlsx-Table_S1-Unnamed_28
Caption: A flowchart of the current study design is provided in Supplementary Fig. **S1**  Supplementary Tables
Genes (17): CDKN2C CCL5 FMOD AOC3 BPNT1 WRAP73 CDKN1A ITPA SPP1 NCSTN INS CDK1 ATP5PO CDKN1B CD80 GNAI3 RHOT2

Column: 41598_2022_24879_MOESM1_ESM.xlsx-Table_S1-Unnamed_29
Caption: A flowchart of the current study design is provided in Supplementary Fig. **S1**  Supplementary Tables
Genes (18): CACNA1H STC1 CFB CD83 CCL7 ATP6AP1 CDKN3 APEX1 AP3D1 CEBPA PIK3C3 LIG1 NKD1 RNASEL CDK4 WWP1 GNB2 FN1

Column: 41598_2022_24879_MOESM1_ESM.xlsx-Table_S1-Unnamed_30
Caption: A flowchart of the current study design is provided in Supplementary Fig. **S1**  Supplementary Tables
Genes (18): ATP6V0B NOTCH1 AP3M2 FOXC2 MPC2 CFH CAPN5 CCR7 AQP7 CENPE ROCK1 CDKN1A GNB4 XPC CFAP58 PIK3R4 THBD CDKN1B

Column: 41598_2022_24879_MOESM1_ESM.xlsx-Table_S1-Unnamed_31
Caption: A flowchart of the current study design is provided in Supplementary Fig. **S1**  Supplementary Tables
Genes (18): CENPM CEBPB AUH SAT1 AP4B1 NOTCH4 CFD TIMP1 MPG CCRL2 GNG2 CIITA ATP6V0C CASP6 ZBTB16 PRKAA1 FSTL1 CDKN2C

Column: 41598_2022_24879_MOESM1_ESM.xlsx-Table_S1-Unnamed_32
Caption: A flowchart of the current study design is provided in Supplementary Fig. **S1**  Supplementary Tables
Genes (18): APEX2 CD44 FSTL3 BCKDHB MRPL40 CD14 CHAC1 CHEK1 CEBPD PRKAA2 NUMB GNGT2 CDKN3 ZFP36L1 ATP6V0E1 TNFRSF21 CMKLR1 SATB1

Column: 41598_2022_24879_MOESM1_ESM.xlsx-Table_S1-Unnamed_33
Caption: A flowchart of the current study design is provided in Supplementary Fig. **S1**  Supplementary Tables
Genes (18): ULK1 CD40 CMPK2 BLVRA ARGLU1 GP1BA CENPA NCBP2 CNTN1 VAV2 PPARD SC5D CHEK2 ATP6V1C1 CFLAR FUCA1 ZMAT3 CDK1

Column: 41598_2022_24879_MOESM1_ESM.xlsx-Table_S1-Unnamed_34
Caption: A flowchart of the current study design is provided in Supplementary Fig. **S1**  Supplementary Tables
Genes (18): CENPA GP9 SLC20A1 BMPR1B ATP6V1D CD48 CNTN6 VCAN ZNF365 CIT CMTR1 FZD8 NELFB ULK2 CLCF1 PSEN2 ARHGAP11A CENPE

Column: 41598_2022_24879_MOESM1_ESM.xlsx-Table_S1-Unnamed_35
Caption: A flowchart of the current study design is provided in Supplementary Fig. **S1**  Supplementary Tables
Genes (17): CSF2RB CKS1B CSF1 CD55 NELFCD CHPF BPHL SMAD7 ATP6V1E1 CENPF GADD45A VCPIP1 DLK1 ARHGAP19 ULK3 VEGFA PTCH1

Column: 41598_2022_24879_MOESM1_ESM.xlsx-Table_S1-Unnamed_36
Caption: A flowchart of the current study design is provided in Supplementary Fig. **S1**  Supplementary Tables
Genes (16): CSF2 VTN GADD45B SOD1 CXCL10 ARHGAP8 WAS CHPF2 RBPJ CHAF1A CD69 CA2 ATP6V1F CKS2 NELFE DLK2

Column: 41598_2022_24879_MOESM1_ESM.xlsx-Table_S1-Unnamed_37
Caption: A flowchart of the current study design is provided in Supplementary Fig. **S1**  Supplementary Tables
Genes (15): NFX1 CA4 SOD2 CXCL11 CD70 GAS1 CHEK1 XPNPEP1 SKP2 DLL1 ARHGDIB CNOT9 CXCL1 CHST1 ATP6V1G1

Column: 41598_2022_24879_MOESM1_ESM.xlsx-Table_S1-Unnamed_38
Caption: A flowchart of the current study design is provided in Supplementary Fig. **S1**  Supplementary Tables
Genes (15): CHST12 SPTAN1 DLL3 GEM CSE1L CA6 CD82 CXCL10 ARHGEF39 CHMP1A CXCL9 NME1 TCF7 ATP6V1H ZEB1

Column: 41598_2022_24879_MOESM1_ESM.xlsx-Table_S1-Unnamed_39
Caption: A flowchart of the current study design is provided in Supplementary Fig. **S1**  Supplementary Tables
Genes (15): SQSTM1 NME3 RIGI CKS1B BAX CTCF CDKN1A GJA1 ZFPM2 DLL4 CBR1 CXCL11 CHST2 ARL4A TP53

Column: 41598_2022_24879_MOESM1_ESM.xlsx-Table_S1-Unnamed_40
Caption: A flowchart of the current study design is provided in Supplementary Fig. **S1**  Supplementary Tables
Genes (14): CHST4 BCKDHA GLIPR1 TAP1 CHST2 CTPS1 NME4 ARL6IP1 CXCL2 DLX1 DDX60 WNT1 CKS2 CBR3

Column: 41598_2022_24879_MOESM1_ESM.xlsx-Table_S1-Unnamed_41
Caption: A flowchart of the current study design is provided in Supplementary Fig. **S1**  Supplementary Tables
Genes (14): CLEC5A WNT5B ARMC1 CTCF NPR2 CHST6 DHX58 CXCL3 TGFB2 GPC1 BDH2 DCK DLX2 MIX23

Column: 41598_2022_24879_MOESM1_ESM.xlsx-Table_S1-Unnamed_42
Caption: A flowchart of the current study design is provided in Supplementary Fig. **S1**  Supplementary Tables
Genes (14): TGFBR3 CASP7 CD1D DCLRE1B NT5C CMKLR1 GPX7 CUL1 CITED2 WNT6 ASF1B EIF2AK2 DNER CXCL6

Column: 41598_2022_24879_MOESM1_ESM.xlsx-Table_S1-Unnamed_43
Caption: A flowchart of the current study design is provided in Supplementary Fig. **S1**  Supplementary Tables
Genes (13): COX10 NT5C3A EIF4E3 ASIP DCTPP1 TIMP1 GREM1 DTX1 CD36 CSF1 CUL3 CLDN3 RIGI

Column: 41598_2022_24879_MOESM1_ESM.xlsx-Table_S1-Unnamed_44
Caption: A flowchart of the current study design is provided in Supplementary Fig. **S1**  Supplementary Tables
Genes (13): CSF3 HTRA1 CUL4A DTX2 CLDN9 ASPHD2 DENND5A EPSTI1 TIMP2 NUDT21 CEL COX11 DDX39A

Column: 41598_2022_24879_MOESM1_ESM.xlsx-Table_S1-Unnamed_45
Caption: A flowchart of the current study design is provided in Supplementary Fig. **S1**  Supplementary Tables
Genes (13): CLN6 DEK COX15 DNAJB4 NUDT9 FAS CIDEA DTX3 CSF3R CUL5 TIMP3 ASXL1 ID2

Column: 41598_2022_24879_MOESM1_ESM.xlsx-Table_S1-Unnamed_46
Caption: A flowchart of the current study design is provided in Supplementary Fig. **S1**  Supplementary Tables
Genes (13): CPOX DTX3L TNF FCGR1A PCNA IGFBP2 CX3CL1 ATAD2 DBF4 COX17 DEPDC1 COG2 DRAM1

Column: 41598_2022_24879_MOESM1_ESM.xlsx-Table_S1-Unnamed_47
Caption: A flowchart of the current study design is provided in Supplementary Fig. **S1**  Supplementary Tables
Genes (13): CXCL10 COL5A1 DDX39A ATF7IP DTX4 TNFRSF12A PDE4B CPT1A FGL2 DIAPH3 IGFBP3 DUSP1 COX4I1

Column: 41598_2022_24879_MOESM1_ESM.xlsx-Table_S1-Unnamed_48
Caption: A flowchart of the current study design is provided in Supplementary Fig. **S1**  Supplementary Tables
Genes (13): CXCL11 DLGAP5 PDE6G COX5A DKC1 CPT2 FPR1 EGFL7 IGFBP4 DUSP2 TNFSF10 COPB2 ATL2

Column: 41598_2022_24879_MOESM1_ESM.xlsx-Table_S1-Unnamed_49
Caption: A flowchart of the current study design is provided in Supplementary Fig. **S1**  Supplementary Tables
Genes (13): AURKA TOP2A DNMT1 PNP IL15 DMD GBP4 DUSP4 COX5B CRAT CXCL6 CTH ENHO

Column: 41598_2022_24879_MOESM1_ESM.xlsx-Table_S1-Unnamed_50
Caption: A flowchart of the current study design is provided in Supplementary Fig. **S1**  Supplementary Tables
Genes (13): DUSP5 CRYZ IL32 CXCR4 POLA1 EPN1 DR1 COX6A1 GBP6 CXCL8 TSPO DONSON AURKB

Column: 41598_2022_24879_MOESM1_ESM.xlsx-Table_S1-Unnamed_51
Caption: A flowchart of the current study design is provided in Supplementary Fig. **S1**  Supplementary Tables
Genes (13): IL6 DTYMK CYP1A1 BAG3 EDN1 POLA2 CXCL9 CYB5A DSCC1 EPN2 COX6B1 TXNIP GCH1

Column: 41598_2022_24879_MOESM1_ESM.xlsx-Table_S1-Unnamed_52
Caption: A flowchart of the current study design is provided in Supplementary Fig. **S1**  Supplementary Tables
Genes (13): ETV2 INHBA COX6C VDAC2 E2F1 DUT EFNA1 BAIAP2 CXCR6 POLB DCN GPR18 CYP4A11

Column: 41598_2022_24879_MOESM1_ESM.xlsx-Table_S1-Unnamed_53
Caption: A flowchart of the current study design is provided in Supplementary Fig. **S1**  Supplementary Tables
Genes (13): CYP4A22 BARD1 FBXW7 CYBB COX7A2 EGR1 E2F8 POLD1 DDIT4 WEE1 E2F2 GZMA ITGA2

Column: 41598_2022_24879_MOESM1_ESM.xlsx-Table_S1-Unnamed_54
Caption: A flowchart of the current study design is provided in Supplementary Fig. **S1**  Supplementary Tables
Genes (13): E2F3 FGF10 COX7A2L ITGA5 POLD3 HELZ2 EGR2 XIAP DEPDC1 EED BBS2 D2HGDH DCBLD2

Column: 41598_2022_24879_MOESM1_ESM.xlsx-Table_S1-Unnamed_55
Caption: A flowchart of the current study design is provided in Supplementary Fig. **S1**  Supplementary Tables
Genes (12): ITGAV FOXA1 DLD POLD4 EGR3 EIF2S1 COX7B DECR1 E2F4 BCLAF1 EBI3 HERC6

Column: 41598_2022_24879_MOESM1_ESM.xlsx-Table_S1-Unnamed_56
Caption: A flowchart of the current study design is provided in Supplementary Fig. **S1**  Supplementary Tables
Genes (12): BIRC2 EFNA5 DHCR24 ESPL1 EHD1 HIF1A ITGB1 EDN1 COX7C FOXC1 DPYSL4 POLE4

Column: 41598_2022_24879_MOESM1_ESM.xlsx-Table_S1-Unnamed_57
Caption: A flowchart of the current study design is provided in Supplementary Fig. **S1**  Supplementary Tables
Genes (12): HLA-A EIF2AK2 EIF1 BIRC5 ITGB3 FOXC2 POLH DLD DSC2 EGF EXOSC8 COX8A

Column: 41598_2022_24879_MOESM1_ESM.xlsx-Table_S1-Unnamed_58
Caption: A flowchart of the current study design is provided in Supplementary Fig. **S1**  Supplementary Tables
Genes (12): DLST EMP3 ESPL1 ECD GALNT11 BIVM POLL EZH2 HLA-B CPT1A ITGB5 ETS2

Column: 41598_2022_24879_MOESM1_ESM.xlsx-Table_S1-Unnamed_59
Caption: A flowchart of the current study design is provided in Supplementary Fig. **S1**  Supplementary Tables
Genes (12): BMP2 ECH1 GAS2 POLR1C EWSR1 F2RL1 HLA-DMA EREG EFNA3 CS GINS1 JUN

Column: 41598_2022_24879_MOESM1_ESM.xlsx-Table_S1-Unnamed_60
Caption: A flowchart of the current study design is provided in Supplementary Fig. **S1**  Supplementary Tables
Genes (11): GINS3 BORA F3 EXO1 POLR1D LAMA1 HLA-DQA1 EGFR CYB5A GATA2 ECHS1

Column: 41598_2022_24879_MOESM1_ESM.xlsx-Table_S1-Unnamed_61
Caption: A flowchart of the current study design is provided in Supplementary Fig. **S1**  Supplementary Tables
Genes (12): LAMA2 FJX1 EGLN3 HLA-DRB1 GATA5 CYB5R3 EZH2 BRCA1 ECI1 GINS4 FFAR2 POLR1H

Column: 41598_2022_24879_MOESM1_ESM.xlsx-Table_S1-Unnamed_62
Caption: A flowchart of the current study design is provided in Supplementary Fig. **S1**  Supplementary Tables
Genes (12): FPR1 ELF3 CYC1 FOS GMDS GSPT1 POLR2A HLA-G FANCC BRD7 ECI2 LAMA3

Column: 41598_2022_24879_MOESM1_ESM.xlsx-Table_S1-Unnamed_63
Caption: A flowchart of the current study design is provided in Supplementary Fig. **S1**  Supplementary Tables
Genes (12): CYCS BRD8 POLR2C GOT1 H2AX EHHADH FZD5 ENO1 FOSB LAMC1 ICAM1 FBXO5

Column: 41598_2022_24879_MOESM1_ESM.xlsx-Table_S1-Unnamed_64
Caption: A flowchart of the current study design is provided in Supplementary Fig. **S1**  Supplementary Tables
Genes (12): H2AZ1 FOXN3 DECR1 GRIP2 ENO2 GABBR1 IDO1 LAMC2 FOSL1 ELOVL5 POLR2D BTBD3

Column: 41598_2022_24879_MOESM1_ESM.xlsx-Table_S1-Unnamed_65
Caption: A flowchart of the current study design is provided in Supplementary Fig. **S1**  Supplementary Tables
Genes (12): IFI27 G3BP1 ENO2 BUB1 GCH1 LGALS1 FOSL2 ERO1A HELLS POLR2E DLAT GSX2

Column: 41598_2022_24879_MOESM1_ESM.xlsx-Table_S1-Unnamed_66
Caption: A flowchart of the current study design is provided in Supplementary Fig. **S1**  Supplementary Tables
Genes (12): ENO3 HES1 EXT1 GINS2 FUT4 LOX HMGA1 DLD BUB1B GNA15 IFI30 POLR2F

Column: 41598_2022_24879_MOESM1_ESM.xlsx-Table_S1-Unnamed_67
Caption: A flowchart of the current study design is provided in Supplementary Fig. **S1**  Supplementary Tables
Genes (12): G0S2 EXT2 HMGB2 POLR2G GNAI3 IFI35 EPHX1 DLST BUB3 LOXL1 HES3 GSPT1

Column: 41598_2022_24879_MOESM1_ESM.xlsx-Table_S1-Unnamed_68
Caption: A flowchart of the current study design is provided in Supplementary Fig. **S1**  Supplementary Tables
Genes (12): FAM162A GP1BA ECH1 IFI44 HMGB3 LOXL2 HES5 H2AX BUD23 ERP29 POLR2H GADD45A

Column: 41598_2022_24879_MOESM1_ESM.xlsx-Table_S1-Unnamed_69
Caption: A flowchart of the current study design is provided in Supplementary Fig. **S1**  Supplementary Tables
Genes (12): HES7 C4B POLR2I GADD45B IFI44L GPC3 LRP1 FBP2 ETFDH H2AZ1 HMMR ECHS1

Column: 41598_2022_24879_MOESM1_ESM.xlsx-Table_S1-Unnamed_70
Caption: A flowchart of the current study design is provided in Supplementary Fig. **S1**  Supplementary Tables
Genes (12): GPR132 IFIH1 ECI1 POLR2J HNRNPD H2AZ2 FKBP4 C6 FABP1 HEY1 LRRC15 GCH1

Column: 41598_2022_24879_MOESM1_ESM.xlsx-Table_S1-Unnamed_71
Caption: A flowchart of the current study design is provided in Supplementary Fig. **S1**  Supplementary Tables
Genes (12): GPR183 GEM IFIT1 CADM1 FUT8 ETFA HEY2 HUS1 LUM H2BC12 FABP2 POLR2K

Column: 41598_2022_24879_MOESM1_ESM.xlsx-Table_S1-Unnamed_72
Caption: A flowchart of the current study design is provided in Supplementary Fig. **S1**  Supplementary Tables
Genes (12): GFPT2 POLR3C ILF3 HIF1A ETFB IFIT2 HEYL FASN MAGEE1 HAS2 G6PD CAPN7

Column: 41598_2022_24879_MOESM1_ESM.xlsx-Table_S1-Unnamed_73
Caption: A flowchart of the current study design is provided in Supplementary Fig. **S1**  Supplementary Tables
Genes (12): CAPS HIF1AN MATN2 GPR183 ETFDH POLR3GL GAL3ST1 FH ING3 IFIT3 HIRA HBEGF

Column: 41598_2022_24879_MOESM1_ESM.xlsx-Table_S1-Unnamed_74
Caption: A flowchart of the current study design is provided in Supplementary Fig. **S1**  Supplementary Tables
Genes (11): CASP3 HMGA1 FDX1 HBEGF MATN3 IFITM2 IPO7 FMO1 HNF1B GALE HIF1A

Column: 41598_2022_24879_MOESM1_ESM.xlsx-Table_S1-Unnamed_75
Caption: A flowchart of the current study design is provided in Supplementary Fig. **S1**  Supplementary Tables
Genes (11): HMGB3 G0S2 HPN GALK1 FH HOXD3 CASP8AP2 MCM7 JPT1 IFITM3 HES1

Column: 41598_2022_24879_MOESM1_ESM.xlsx-Table_S1-Unnamed_76
Caption: A flowchart of the current study design is provided in Supplementary Fig. **S1**  Supplementary Tables
Genes (11): MEST KIF18B GABARAPL1 HRH1 CBX3 ICAM1 FXN GALK2 IFT172 HMGN2 IFNAR2

Column: 41598_2022_24879_MOESM1_ESM.xlsx-Table_S1-Unnamed_77
Caption: A flowchart of the current study design is provided in Supplementary Fig. **S1**  Supplementary Tables
Genes (11): CCDC14 IFT74 GAD2 HMMR ICOSLG GAPDHS IL10RA KIF22 ICAM1 MFAP5 GLUD1

Column: 41598_2022_24879_MOESM1_ESM.xlsx-Table_S1-Unnamed_78
Caption: A flowchart of the current study design is provided in Supplementary Fig. **S1**  Supplementary Tables
Genes (11): GOT2 HNRNPD MGP IL17A IL15 KIF2C ID2 GCLC ICAM4 CCDC90B GAPDHS

Column: 41598_2022_24879_MOESM1_ESM.xlsx-Table_S1-Unnamed_79
Caption: A flowchart of the current study design is provided in Supplementary Fig. **S1**  Supplementary Tables
Genes (11): IL2RA CCNA2 ICOSLG HNRNPU IER2 MMP1 GPI GCDH IL15RA KIF4A GFPT1

Column: 41598_2022_24879_MOESM1_ESM.xlsx-Table_S1-Unnamed_80
Caption: A flowchart of the current study design is provided in Supplementary Fig. **S1**  Supplementary Tables
Genes (11): IL6ST CCNB1 IL18BP GFUS KPNA2 HOXC10 IER3 IFITM1 GPX4 GLUL MMP14

Column: 41598_2022_24879_MOESM1_ESM.xlsx-Table_S1-Unnamed_81
Caption: A flowchart of the current study design is provided in Supplementary Fig. **S1**  Supplementary Tables
Genes (11): IFNAR1 MMP2 HSPA8 IER5 GLCE IL2RB CCNB2 ITGB1BP1 GRPEL1 LBR GPD1

Column: 41598_2022_24879_MOESM1_ESM.xlsx-Table_S1-Unnamed_82
Caption: A flowchart of the current study design is provided in Supplementary Fig. **S1**  Supplementary Tables
Genes (11): IL4R HUS1 GLRX MMP3 HADHA IFNGR2 IFIH1 CCND1 JAG1 GPD2 LIG1

Column: 41598_2022_24879_MOESM1_ESM.xlsx-Table_S1-Unnamed_83
Caption: A flowchart of the current study design is provided in Supplementary Fig. **S1**  Supplementary Tables
Genes (11): CCNE1 GRHPR HADHB LMNB1 JAG2 MSX1 IL10 IFIT2 GMPPA ILF3 IL6

Column: 41598_2022_24879_MOESM1_ESM.xlsx-Table_S1-Unnamed_84
Caption: A flowchart of the current study design is provided in Supplementary Fig. **S1**  Supplementary Tables
Genes (11): HCCS GSTZ1 IL7 IFNGR2 GMPPB MXRA5 LUC7L3 CCNE2 INCENP KCNA5 IL10RA

Column: 41598_2022_24879_MOESM1_ESM.xlsx-Table_S1-Unnamed_85
Caption: A flowchart of the current study design is provided in Supplementary Fig. **S1**  Supplementary Tables
Genes (10): IRF1 CCNF LYAR GNE KIT MYL9 JPT1 H2AZ1 IL12B HSD17B10

Column: 41598_2022_24879_MOESM1_ESM.xlsx-Table_S1-Unnamed_86
Caption: A flowchart of the current study design is provided in Supplementary Fig. **S1**  Supplementary Tables
Genes (11): IL15RA CD24 GNPDA1 HSPA9 MAD2L1 MYLK IL15 HADH IRF2 KATNA1 KRT19

Column: 41598_2022_24879_MOESM1_ESM.xlsx-Table_S1-Unnamed_87
Caption: A flowchart of the current study design is provided in Supplementary Fig. **S1**  Supplementary Tables
Genes (11): LFNG IL18 KIF11 GOT1 CDC16 MCM2 IRF4 NID2 HADHB HTRA2 IL15RA

Column: 41598_2022_24879_MOESM1_ESM.xlsx-Table_S1-Unnamed_88
Caption: A flowchart of the current study design is provided in Supplementary Fig. **S1**  Supplementary Tables
Genes (11): MCM3 IL1A IL18 LLGL1 IRF5 KIF15 CDC20 HAO2 NNMT IDH1 GOT2

Column: 41598_2022_24879_MOESM1_ESM.xlsx-Table_S1-Unnamed_89
Caption: A flowchart of the current study design is provided in Supplementary Fig. **S1**  Supplementary Tables
Genes (11): IDH2 MCM4 IL1B CDC25A GPC1 NOTCH2 HCCS IL18R1 IRF7 LLGL2 KIF20B

Column: 41598_2022_24879_MOESM1_ESM.xlsx-Table_S1-Unnamed_90
Caption: A flowchart of the current study design is provided in Supplementary Fig. **S1**  Supplementary Tables
Genes (11): MAGEA1 KIF22 IL18RAP IDH3A GPC3 NT5E IRF8 CDC25B MCM5 HIBCH IL23A

Column: 41598_2022_24879_MOESM1_ESM.xlsx-Table_S1-Unnamed_91
Caption: A flowchart of the current study design is provided in Supplementary Fig. **S1**  Supplementary Tables
Genes (11): IRF9 IL6 HMGCL MCM6 CDC25C NTM KIF23 GPC4 MAML1 IDH3B IL1A

Column: 41598_2022_24879_MOESM1_ESM.xlsx-Table_S1-Unnamed_92
Caption: A flowchart of the current study design is provided in Supplementary Fig. **S1**  Supplementary Tables
Genes (11): CDC27 IL1B MCM7 KIF2C HMGCS1 ISG15 IDH3G OXTR IL6ST GPR87 MAML2

Column: 41598_2022_24879_MOESM1_ESM.xlsx-Table_S1-Unnamed_93
Caption: A flowchart of the current study design is provided in Supplementary Fig. **S1**  Supplementary Tables
Genes (11): IL7R IMMT CDC42 KIF4A IL1R1 P3H1 MAML3 ISG20 HMGCS2 GUSB MELK
